Paper: PMC8461598
Source: Rummagene, which extracts columns of genes from supplementary tables. Genes are given as human symbols even where the study used another organism, and not in the table's order.

Column: mco-15-05-02395.nxml--Group
Caption: using EZR software. Ultimately, 18 genes were found to be significantly associated with prognosis (**Table III**)  Probable prognostic genes identified from 62 upregulated genesGZMBHAVCR2ICOSCXCL9SOCS1PDCD1CXCL10CD3GNOD2CD40LGCD3DSLAMF1CD80CD27CD3ETIGITCD274IRF1
Genes (6): BRAF, EGFR, ERBB2, KRAS, PIK3CA, TP53

Column: mco-15-05-02395.nxml--Gene_symbol
Genes (18): CD27, CD274, CD3D, CD3E, CD3G, CD40LG, CD80, CXCL10, CXCL9, GZMB, HAVCR2, ICOS, IRF1, NOD2, PDCD1, SLAMF1, SOCS1, TIGIT
